Paper: PMC5517520 (part 42 of 64)
Source: Rummagene, which extracts columns of genes from supplementary tables. Genes are given as human symbols even where the study used another organism, and not in the table's order.

Column: 41598_2017_5960_MOESM5_ESM.xlsx-Supplementary_Table_5-Unnamed_312
Caption: (PKSP) search to identify novel putative substrates of these kinases. The resulting search produced 1234**5**  Supplementary Table 5
Genes (1768): ZNF737, NMT2, MGAT4C, NALF2, C1RL, NT5DC1, ATG9A, PPFIA1, NODAL, SASH1, SCRT1, SOX2, MAN2A1, PRKAA1, FLRT3, WHRN, ACAD11, ADHFE1, KAT2B, FASN, CCDC125, TTLL13, TK2, PKDCC, LRRC8E, CHML, GRAMD4, WASHC5, ENPEP, WDR59, FAM169A, BAIAP3, AGTR1, ANK2, MMADHC, FOXN1, NPL, KATNIP, ERBB3, SELENOT, PCBP3, ST3GAL3, OPHN1, CLEC20A, DSPP, PCDHGB1, TICRR, TXK, CFAP299, CEP57, TUBB, LILRB1, NLGN3, UTRN, SEL1L, REC114, RYR3, RFTN2, TBC1D7, PIM1, ARAP1, NRCAM, SOX7, LAS1L, SRC, CTAGE4, KDM1B, WASL, TRAPPC10, WRAP73, LANCL2, MATR3, NUB1, CD109, TTLL8, SMG5, GCNT3, MT-ND6, FTHL17, PCDHB7, SNAP91, KCTD7, RBM27, PITPNA, PIBF1, PCDHGB4, DDR1, SELP, CNTN1, MAP3K11, RPS6KA6, NBPF12, SDHAF3, DSG2, HSPG2, NSUN6, HECA, FGF2, TXNDC16, JAKMIP3, OR4D10, LAMB2, SLC2A2, EPHA10, PHEX, VMA12, TOP3A, ELL2, VPS18, RTL3, LMBRD1, SHC3, NR5A2, TRIM33, EEF1G, CCR10, AP3D1, BRD7, PITPNM2, PLEKHH3, TINF2, PARP14, CBY3, GRAP, RINL, UBASH3B, PCDHGA9, DCBLD1, LRRC70, EXD1, AFF4, SEMA5A, LILRA6, BSX, XYLB, CASTOR2, F5, AJM1, HECTD4, CUX2, SV2C, ABRA, MTFR1L, EVC2, CCNC, EHD2, CDK13, HERC1, NPHP3, MT-ND1, GCKR, CCDC82, EIF3K, DCTN3, TRIP13, ADRB1, DNAH7, MVB12A, SAXO6, IRF2, MKRN1, DSCAM, XIRP2, TMEM45A, MMAB, YIF1A, GALR3, PSG5, ZNF445, TACC2, BEGAIN, PRRC2C, TTN, FTMT, RGPD3, GNAL, IL1R2, GSX2, ADAMTS6, FADS6, PCGF6, ACTB, ADORA3, RAI2, EML4, TOP2B, PKD1, MYLIP, CPNE8, EBF1, KLHL4, GCFC2, ZFHX2, ZNF317, ATE1, TCAF2, KIF1B, ACTR10, ZNF510, CIITA, CPAMD8, ARHGAP10, AKAP8L, PCDH18, URB2, MPP2, HIC1, KIF1C, RASSF3, GTF3C1, STRIP2, LRP1B, LMNTD1, CYP2F1, DLG5, ZDBF2, MEGF8, GET1, TCP11L1, HTR2A, SLC7A13, DDX60, GSDMB, ANGEL2, B3GALNT2, TLNRD1, PPP4R1, PTK2, XPO7, NPHP1, STRIP1, DNAH11, CSTB, OR52I2, ADIPOQ, MTHFD2, LYZL2, RBMXL3, TRMT2B, KCNA10, RIMBP3C, PTGR1, CUL4B, MSTN, LRRC8C, PAK6, HTR5A, PCDHGA12, PCDHB12, NBPF1, TMF1, MYH7B, ZNF91, KRT17, PPFIA4, HAUS4, MMP13, SPMIP4, PIK3R6, ZBED5, BACH1, ANKLE2, PEF1, PGM3, ACTG2, BAIAP2, IKBKE, LARGE1, SYNE1, PPP1R36, ABHD16B, CDK12, DEFB104A, ZSWIM3, DIP2B, ZNF618, TMC1, PAK2, NFIC, ACVR1, BSN, FLNC, RIMBP3, CA14, MYOF, RAPGEF1, TUBB2B, MXRA5, ZNF620, TCHHL1, IPO13, ALK, PRKCD, KY, ADAM29, C3, MNMIP1, SORCS1, BRF2, HOXD13, ZNF816, PINK1, CLASRP, EMILIN1, MAP3K4, CTAGE9, ARHGAP29, SERPIND1, NF2, KLHL17, MYOM2, GUCY2C, SLC22A16, KBTBD4, BEND2, CHD3, OTUD3, ACOT8, PEX5, PAK3, EIF2AK3, STAC3, PCDHB6, PKP1, ZNRF3, ZNF347, SERINC5, ANK3, GSTCD, AHI1, DNMBP, PCDHB9, ADGRF4, OR2G6, NLGN2, DYNC1H1, ATP11B, LSM2, SLCO4A1, RIOX1, SS18, ABCB10, SMG1, MED13, EMSY, UPK1A, TGFB1, ZC3H4, BET1, POFUT4, OSBPL3, TM9SF3, KLHL41, MAP2K6, ZNF841, CACNA2D4, SCN10A, FBXO31, CD34, FKBP7, SAMD9L, P2RY12, PCBP4, PARD3B, ACSL1, KMT2E, TBC1D9, BACE1, SWI5, CASK, FER1L5, CCDC14, ENTPD2, SCN5A, GALT, HIP1R, UNC13B, PALLD, TUBB1, CFAP20, ASB5, TPRN, CUL4A, XKR4, GAS7, UBR4, PUS7, EHBP1, GSX1, KLHL20, CTSA, ABHD16A, ACADM, DBH, PCMT1, AGAP4, DMAP1, CAT, YTHDC2, LRRC41, HTR1A, ARHGAP22, YBX3, LRRC8D, CECR2, IER5L, SLFN12, BRD3OS, USP24, MKX, LARP1, HOXD10, GTPBP8, GPR6, ECE1, ABCA4, RBMXL2, BDP1, DNAH10, SPDL1, TLK2, NCAPG2, DPY19L1, PLD4, PLCG2, PLEK, CARM1, FAM170B, A4GALT, RPTOR, PLCE1, ZNF622, CNTNAP1, RNF39, TRO, NR2C2, C1R, GPR119, TUBGCP6, FRYL, ASB15, COQ10A, FLNB, MINAR1, ITPR3, NLRP8, DCDC1, CYP4F3, RAB25, GABRB3, RIN3, DCTN1, OTUD6B, CDH23, CCNT2, LRP1, EIF3A, HAVCR1, ANGPTL5, MTSS2, GRIA3, ESRP2, ANKRD52, CYP2R1, NISCH, PITPNB, EPHA7, SIK3, ADRA2B, PTPRC, RGPD5, LZTS2, LYZL1, CAB39L, PPL, SPMAP2, PCDHGB3, GPR183, CPNE6, DHX33, PRKDC, TBC1D2B, IFIH1, BUB1, EPB41L4A, MBD5, VPS50, GAPT, ENAH, CCNB1, NEK9, TLL2, USP38, PPP4C, CPVL, SLC35F1, TENM3, IFT122, KIRREL1, FMNL3, COA7, CEMIP2, ACTG1, PRORP, PTPRU, UBE2L5, CSMD3, SCAF11, NUAK2, CTTN, EPHB2, NBPF15, MXRA8, BLK, PTCHD1, TBC1D9B, ANXA6, IBSP, IFT88, CYP4V2, HTR3B, COL12A1, EEA1, SLC19A3, QPCT, RAB4A, ULK2, URGCP, TDRD15, TTYH3, AWAT2, PLCG1, PSMC4, RTP2, TMPRSS9, ANXA3, SORL1, DIO1, ZFYVE27, SEC24A, LYST, KLB, ACTBL2, MMP2, B4GALNT4, KIF26B, HP1BP3, INTS3, INSR, FNIP1, NUAK1, ACAD8, TANC1, CSTF1, DST, PLBD1, CORO2A, DCAF12L2, THEMIS2, TMEM43, MICALL1, ORC4, SIPA1L1, MERTK, ANKRD62, TNKS2, ACTR1A, ZNF526, ZC3H12C, EXTL3, FRMD4B, NHSL2, RAB30, BBS9, SACS, FMNL2, NAB2, DNA2, BTBD8, CTSW, TUBB4B, AIDA, MLXIP, SH3PXD2B, NRG1, PRXL2A, ATP5F1A, GRAPL, TSC2, ARHGAP33, PRF1, NUP37, NPHP4, PCDHB16, LGI3, FBXO21, SHISA7, ANKAR, CPSF1, SDK1, CCP110, MIF, POLM, ZNF808, TMEM102, LUM, MDN1, AMPD1, ARSI, CELSR1, ODC1, KAZN, YES1, ADRA2C, RIC8B, SUCNR1, KIF24, SVOP, LACTB2, ATP13A2, FAM111B, DNAH1, QNG1, SLC9A3, SOS2, ZFP36L2, COL24A1, ARHGAP32, METRNL, FZD10, SPTBN5, CPE, TACC1, SMOX, DOCK2, IGF1R, DNAH3, NOP56, BMP7, VCAN, ZNF891, RAPGEF5, RIPOR1, ST7L, RMDN1, KATNAL2, HTR1E, UNK, POGLUT2, PCDHGA11, GDPD5, ARMH3, TUBB8, SLC5A4, TADA2B, CLCA1, KLHL3, GPBP1, FHIP2B, IQSEC2, USH2A, CARD14, PPIP5K2, FSTL4, SYNE2, FBLN1, NLGN4Y, KNTC1, HPDL, RNF112, ROR1, SLC6A4, PTPRG, PDE4DIP, ACKR5, BEST3, MAN2A2, PACS1, NEUROD2, SLC38A12, FCGRT, USP31, ADNP, ZFP14, PTPN3, ZNF621, OTOP2, ALDH1L2, RRM1, ZNF429, ACSM3, C1QL3, SOS1, MT-ND5, MEP1A, PTK7, QSOX2, PRRC1, NFYB, EML1, LENG8, TEDDM1, DUOX2, GPR68, ADGRL2, ADGRF5, ACVR2A, CALML4, MAGI1, PAWR, USP6NL, SDIM1, THSD7A, TRMT10A, SMYD4, TMX3, ABCD3, GSDMA, VWA8, ACSL5, TMTC4, RHOG, SNED1, LILRB2, SYNPR, HIGD1A, GRIA1, ADCY8, EXTL2, UGGT2, DNAJC9, ACSL6, A3GALT2, HAND2, ATXN1L, MYO5B, PLCH1, PCDHGA1, B4GALNT1, NEMF, ACKR3, NBPF9, RBP3, GCLC, EIF3D, VCPKMT, CFAP46, XYLT2, B4GAT1, UBE2L3, ZFP28, SEMA6C, CD46, LCN15, EDNRA, PCDHB13, DMRT1, CCDC182, PAIP1, P3H4, ASNS, FBXO3, ZNF598, NDUFA13, PTK2B, STARD3NL, TLR5, KIF5A, NBPF8, LHX5, SERPINH1, EYS, MARK1, AHDC1, BMX, DNAAF2, TUBAL3, RFT1, TTC17, FCGBP, NCEH1, UPK1B, RFX4, VPS54, MTOR, LCLAT1, GLT8D1, HNRNPL, ALKBH5, RIBC1, GID8, NDST3, SYNCRIP, PLEKHA7, MEP1B, MASTL, ABCD4, COL22A1, CRYBG2, CDH17, TMEM81, SULF2, RNF223, PCDHB14, ELP6, IMPG2, PCNX1, ZNF789, XRCC5, C1QTNF4, CELF1, PCDHGB2, FZD9, PDIA3, SCNM1, DOP1A, FAT3, MASP1, MARK3, AGAP5, NSMCE2, OR52B2, MMP8, IRAG2, L1CAM, DAND5, MTSS1, HTR1B, PSAT1, NUDCD2, PLXNA1, SLC7A6, MSH2, ADAMTSL5, TMEM187, SIPA1L3, CCDC57, TRIP12, IL12RB1, OCLN, NDUFA9, TENM2, TRERF1, EDC4, DEGS1, KLKB1, GARRE1, GAK, AKAP6, LY75, VPS13D, ACTR3B, NRK, BRCA1, SVEP1, ZNF254, ADRA2A, ATAD3A, TBCK, FGR, TLL1, AQR, IFI30, ATPAF2, MAF, CLK4, LY6G5B, SEC24B, BTBD18, PDE7B, NLRP14, AKNAD1, CEACAM20, MYOM1, METTL2A, UBLCP1, ITK, AP1AR, F8, MED9, INO80, SPTBN2, RARS1, EIF3L, GLB1, OR2AK2, DUOX1, OTUD7B, SYNE3, BMP5, CPZ, FBLN2, STAB2, XPOT, SNX32, TOR2A, ANXA11, DLST, PPT1, OSBP2, PEX6, ACTR1B, KCNC3, CST11, CUBN, HMG20A, DNAJC13, RDM1, DAGLA, TMEM165, HLA-DQA1, HEATR4, UCHL3, SLCO4C1, NANS, AKAP8, OR52J3, PDPK1, ECHS1, CFB, EPPK1, TRAP1, SGSM2, RIMBP2, PCDHAC2, CFAP54, GCN1, MGAT4B, GABRP, DLG4, NASP, PLXNB2, COL14A1, EXOSC10, SETD2, BRCA2, SLC43A1, KRTAP22-1, PTCHD4, TAF7L, STRBP, CYP3A43, PAX8, SLC7A10, DNAH14, SLC39A7, POLRMT, MYO19, CATSPERT, GRAP2, GPR35, KASH5, LACTBL1, PTX3, PANX3, POLA2, GPR3, DNAH5, DOP1B, BMP1, XK, SYDE2, RNF103-CHMP3, CCDC81, PCMTD1, FIZ1, MEFV, WIPI2, DIAPH1, PHF21B, EXOC6B, BBS7, SLC12A3, DOHH, NBPF19, BTN1A1, ATAD2, SLC7A7, COTL1, DPY19L2, FGL2, ACTA2, ADAMTSL4, SUSD2, NFIX, IGFBP1, NEMP1, DCUN1D1, ABCA13, MAP2K3, SEC14L2, PPP1R21, DNAH12, ARFGEF2, OR52E4, NFIA, KLHL36, CRYBG3, CCDC68, UFL1, ARFGEF1, NBPF14, WDR77, RAD52, FOXQ1, GRM8, CSE1L, SRPK1, TSPAN18, ABTB1, OR52I1, ERCC4, GTF3C2, CFAP221, FLNA, FITM1, MARK2, KIF18B, KDM5A, KCNIP1, TTC14, SLAIN1, PCDHGA10, FBXO15, OR52E6, LCMT2, PRPF39, DCAF15, WNT3A, NCOR2, NIF3L1, NLRP12, IMPG1, CLIP3, UBXN8, TUBB4A, OPN5, TLE3, C5orf52, LRRC66, PCDHGA3, AXL, INTS8, HRH1, PARP10, AMBN, CELSR3, PCDHB1, TRMT5, CTBS, SIRPA, PKHD1, PIGBOS1, SYNGR1, SAMD7, SMARCA1, FTH1, SLC8A1, POMT2, PIK3CD, SMPDL3A, RND1, IL10RA, TRPC7, TMEM259, PDE4B, CELSR2, SZT2, CADPS, GATA6, TMEM184A, PDE8B, OR4N4, PIGU, CENPT, INTS4, CDS1, PCDHGB5, SCAPER, WAS, ITGB5, ALKBH8, ERGIC3, LPCAT3, SEC16A, MROH2B, ERBB4, CES3, RCVRN, SPTBN1, XCR1, USP28, UCK1, FGFR4, WDR44, MCOLN1, FHIP1B, ALG10B, BZW1, URB1, RPS6KA5, PLEC, RNF128, TPP1, FCGR1A, GDF5, ZNF567, KLC2, THRAP3, RHOBTB1, KDM5D, MATCAP1, FNBP4, KLHL33, RFPL4AL1, AKAP3, PTPN18, ROBO3, EBF2, PCDHB10, GPR155, LTB, GFRA2, USP10, SNX13, EDNRB, MYO1E, CACNA2D3, ATP13A4, ROBO2, USP19, GPR4, RIPOR2, KLC1, TNK2, DDR2, CHST14, NF1, ASMTL, COL17A1, LONRF2, LTBP2, UGGT1, PCSK6, FER1L6, CCDC157, MILR1, SHANK2, FGF9, SEMA4B, TOGARAM1, SUN1, BLTP3A, FBXO33, MMS22L, SEL1L3, ITGB3, MSH6, TUBB6, MDC1, XRN2, MAP3K10, RND3, TRABD2B, FAM181B, ZBTB38, SUFU, ZNF157, CTAGE8, TNKS, CPT1C, SNX5, GABRD, UMODL1, MAP7D3, KMT2D, ADGRE2, ACTR3, TAAR5, ZNF653, SLC45A4, METTL13, HDAC11, ZER1, DDX11, ZNF518A, RYR1, DSP, PCBP1, B3GALNT1, NLGN4X, CLPX, OR10R2, FMNL1, IFNL4, SLC28A3, NEK4, MPPED1, SCFD2, XPO4, IARS1, C1GALT1, KLF18, TOM1L2, CDC6, GABRQ, FYN, IFT172, CCPG1, HTR1D, SCARF2, TLR2, PTPN11, UBA7, OSBPL1A, SMLR1, FAM53B, C1S, PCDHB11, RBMX, HSPH1, CILP, FAM120C, KDM5C, MAN1A1, BCHE, MYH10, NEBL, PNMA5, LRRC53, RBM26, METTL4, SAMD8, ICAM1, GALR2, ERCC2, ACTR6, A2ML1, LRRK1, ZDHHC1, HSPA4L, SH3TC2, ZNF333, SIGLEC1, CTSV, PCDHB8, ZNF292, MST1R, PATJ, PECAM1, DENND3, PSMA4, NUDC, MED13L, TEP1, ITGAE, DDX23, GPR143, PKHD1L1, SASH3, DGKI, JMJD4, NRROS, NAA15, DDX60L, FGGY, PCYOX1, OPN4, MYO16, CCNK, MC3R, PCDHGA5, TENM1, PLEKHA5, NDUFS7, ADRB2, KCNC2, RNASE9, RELN, ZNF112, ZNF460, PAXX, RFPL4A, POLR3E, REXO1, MC5R, PCDHB3, CFAP44, DYSF, JPH2, ITGAV, CSMD1, ASB8, KLHL9, PDLIM5, HTR2C, PPAT, AHNAK2, APPL1, EGFR, FBH1, HTR7, ATP10A, ZNF726, FGF10, RNF103, CPT1A, PEG3, CDK8, CYSLTR2, SNX19, ACHE, PRKN, CNGA3, FNDC7, SLC44A1, RND2, PODXL2, TAS2R31, WWC3, CNTROB, TUBB3, SPTAN1, USPL1, EBF3, PHF14, NCAPD2, ARFGEF3, ABRAXAS2, TMEM64, JAK1, FGF20, SIPA1L2, UAP1L1, ABCB9, IL18RAP, CRYL1, ANKS1A, PCDHGA6, MKLN1, NOP16, FGF16, CHPF, IL5RA, GPR52, PDZRN3, ALS2, RAB4B, TJP2, TTC13, SERPINA5, LAMA1, OR52E8, OR52E2, MPPED2, DENND4C, OTOF, SMC1A, PCDHGA7, CUL3, EFR3B, AREL1, TMEM150C, USP32, HSD17B4, MAN1A2, SLC19A2, F2R, WBP4, TAF1A, LARGE2, NBPF26, PLPPR1, PLCB1, ADCY3, ZNF185, ELOA, LILRB3, KCNIP3, METTL2B, ITIH1, C8orf76, ZBTB16, PPFIA3, TEC, CATSPERE, RNF17, TCERG1, CLDN2, LIME1, ATIC, RFX6, ALDH1L1, GRIN3A, KALRN, CBLL2, RXFP4, TARBP1, TACC3, RADX, MPRIP, ZNF354C, TCEAL2, HMMR, RGPD1, INSC, KCNAB3, NUDCD1, ADD2, ZNF619, RP1, NT5C1A, LAMP2, ACTA1, KHDRBS3, MTUS1, DSG3, TMEM38B, NAB1, PMS1, ANGPTL7, GDF2, AGFG1, DNAH8, VN1R4, USP13, HTR1F, ABTB3, AK7, TNNI3, SMCR8, DMGDH, RHPN1, CUL2, DMXL1, PIGV, CLCA2, GLCE, NAV3, RFWD3, VPS13B, MUCL3, NDUFAF6, NFX1, RGPD8, AGAP6, PLBD2, GSG1, ALAS2, ARHGAP6, CACNA1I, TAS2R14, KCNC4, PEAK1, TOR1AIP1, PKN1, NR1H4, FAM161A, COX11, AACS, DRD1, ALG2, ZNF578, SYNM, FAT2, MYCBPAP, NICN1, PCDHGA2, ATR, ZHX1-C8orf76, NEDD1, TUBB2A, ZFR2, TNFRSF1A, MEX3C, DIP2A, FAM217A, MAFB, RIMBP3B, ZNF560, CNTNAP2, VPS26C, ATP6V1G3, IVNS1ABP, GABBR2, PPFIA2, SPATA20, GOLGB1, CUL9, GRIN2A, WNK1, NIPAL2, RGPD4, ARHGAP15, CERT1, PCDHB4, KCNIP4, EMP2, PNPLA8, API5, AP4E1, PIGG, EXOC6, ZNF888, GNE, DPEP1, TRAPPC9, KRT75, CHGB, SNAI3, CMAS, SORCS3, ST7, RELT, USP25, TASOR, ADCK5, ATP13A1, SLC12A2, FAM219B, PCDHB2, DNAJC10, STEAP2, ZNF735, ANO2, CENPC, RAB3GAP2, FAT1, SORBS1, F12, FEM1B, NOTCH2, MAST4, EMC1, ASB17, CDH8, HNRNPUL1, TLK1, DRD5, TGFB2, DOCK3, ARSD, E2F3, WDR88, USP4, CACNA1D, R3HDM2, ADORA1, CLMN, TPD52L3, PRDM6, FGF7, PCDHB15, SCARB1, YARS2, MAP1A, PRKAA2, LOC400499, GPR12, SERINC4, SLC35F2, CASKIN2, CSMD2, ANKRD7, FNIP2, CLASP1, RAPSN, KAT2A, MADD, IRS4, PWWP2B, PRG4, FLT4, PTBP2, TBX18, OGFOD1, ASIC4, DNHD1, EIF2B5, WFDC5, ADGRB2, TBC1D8B, STARD4, TRIML2, MIDEAS, KLHDC7B, CPNE5, SPOCK1, UNC5CL, DDX46, NBEAL2, IL20RA, SUSD4, NBPF20, IDH3A, MCMDC2, ARHGAP40, SLC16A7, COX7A2, SH3TC1, SPEN, PLCD4, HDAC6, CLCN3, USP40, DHX8, MYCBP2, ERCC6L2, TBC1D8, SIRAL1, OXCT2, GPR157, KLC4, RDH8, SLC6A19, GSTP1, MRPL49, TDP1, DUSP9, UTP20, CYP46A1, MUL1, CASTOR1, TMEM151A, ZFAND2B, ANKRA2, ZNF77, RALGAPA2, TGFB3, FIGNL2, MYLK2, MAP3K15, NETO2, TMC2, OTUD6A, HMCN1, UBA6, GADL1, SLC35C1, NQO1, PEX10, ZNF493, AP2M1, ERCC3, CACNA2D1, NPHS1, CPM, APOLD1, RYR2, ATP9B, MON2, ULBP3, BAZ1B, ZNF611, HRNR, AMZ1, CLK1, EQTN, TRRAP, ZNF816-ZNF321P, OR52B6, HSPA13, CAPZA1, ZNF12, HAAO, IL40, PNMT, BMP6, SPTB, SLC5A1, RASGRP3, VAC14, BTK, ZNF43, SLC22A15, TCF12, DAPK1, MLF1, PDX1, KLHL13, MID1, INPP4A, HOXA11, SAAL1, RIOX2, STXBP5L, HRC, SAFB2, TMEM151B, FGF21, RPL30, SLC27A4, MATK, PCDHB5, GOLGA2, CEP250, PCDHGB6, BICD1, FAIM2, SNX25, NIN, ADGRF1, ZNF195, KCNQ1, IFT81, DNAH9, NARS1, MFAP4, MFGE8, SUV39H1, TNS4, NBPF10, RNASEH2B, TMEM74B, ARHGEF17, RHEBL1, AKAP13, NAPRT, ARAP2, ANKRD34B, CCDC33, MRPL43, ZNF410, SCN7A, SEC14L4, DUOXA1, EXD3, PIGT, CSNK2B, GPR75, ACKR4, USP34, NLGN1, DROSHA, PPFIBP2, RGPD2, ACTR3C, GMNC, TSHR, UTF1, DIP2C, RUBCN, BPIFB3, FLII, ACTC1, PTGER2, ADRB3, COQ2, TBC1D17, ZNF879, USP6, SNX6, FAT4, SFRP1, ARPP21, AGBL1, XKR5, CMYA5, TIGD4, PAK1, B9D2, PGC, FAR1, NUDT6, CABLES2, NRL, KIF1A, NPAS3

Column: 41598_2017_5960_MOESM5_ESM.xlsx-Supplementary_Table_5-Unnamed_314
Caption: (PKSP) search to identify novel putative substrates of these kinases. The resulting search produced 1234**5**  Supplementary Table 5
Genes (1570): ZC3H11A, PHC1, MEGF10, PPP1R12A, PDLIM2, DMRT1, PDGFA, SYNJ1, CYP2A7, CIAO3, TAOK3, AFF3, BRWD3, MLXIP, PCNT, PCCA, GAS2L2, CCDC88C, TMEM132A, POTEH, ZFC3H1, DCAF5, URGCP, RPS15A, AMOTL2, CASR, TOR1AIP1, SEMA5B, ADNP, USP18, COL7A1, IL18RAP, LLGL2, SELENOI, MINDY4, PPARD, FOXA3, FOSL1, PIK3R6, NCOA7, PABIR2, RIC8B, SATB2, HTR1E, CADPS, SIGLEC1, THADA, PRKN, CAVIN2, PXYLP1, NIT2, C19orf44, RAB12, SSTR1, PHF8, BAIAP2L1, MLLT3, KLRG2, ZMAT1, ELOA2, NR3C1, EZHIP, CEP131, VCF1, CCDC34, ASIC3, SCHIP1, NUP214, PRR36, PITPNM3, PDZD9, EPC2, MICAL2, TAB3, TSHZ3, GLI2, UBQLN4, RAD51, TPCN1, NHLRC1, AOC2, CD74, TENT4A, TARBP2, KDM6B, GPR6, TMC1, ZFR, OLIG1, IFT140, ZFHX3, SLC16A14, PCDHB1, TDRD5, CNDP1, NFATC1, PA2G4, SEC16A, NFAT5, BRD10, LRP5, SACS, UBE2V2, MYO18A, TRIM34, SUSD1, ZNF185, CBLN2, MAP3K13, BLTP1, TM4SF19, DIP2B, CDK5R2, GRID1, ARHGAP33, LTN1, C22orf15, PNISR, TULP4, SEC14L3, SCNM1, MPRIP, CYP4A11, ITGB1BP1, TAOK1, ZCCHC10, BRDT, AP2B1, ZNF454, TRPM7, LMO7, DENND2B, CALCOCO2, NFYC, DMBX1, TTN, GPR173, MCTP1, DMKN, NDUFS3, RIMBP3, PAN3, PLCE1, IQCE, HEG1, SH3BP1, SAFB, BARHL1, C10orf71, HLX, SLC41A1, AFAP1, TCP11X2, ARID1B, MTSS2, PAX8, ZBED3, EVI5L, UBALD1, ITGB1, ZNF592, PLA2G4C, TUT4, TRIO, LAMB4, RECQL4, SCNN1D, RAVER2, OLIG2, STOML1, NT5C1B-RDH14, GRM2, COL17A1, MLIP, RALGPS1, ADAMTS7, PASK, KIF18B, RIMBP3B, ZNF513, DAZ1, HADH, RAPH1, PLXNA1, SHTN1, FOXF2, EAF1, RBM15, PSG11, RILPL2, COL1A1, DUSP9, BAIAP2L2, GCDH, USP36, POLD3, SETBP1, POMZP3, PPP4R3B, GALK2, MUC16, DLEC1, ZNF85, NAF1, SLC1A3, SOCS2, TMEM44, LSM12, SP1, URB1, CYP4A22, KRT79, AGFG1, ZBTB40, TRIR, TAF4B, IPCEF1, LACC1, LTBP4, GTF2IRD1, E4F1, ACTMAP, GTF2E2, PRR12, FAM222A, RALGDS, C12orf76, GDF15, SMARCA2, DNMT3L, ROBO2, SBNO2, CACTIN, EME1, COL5A2, ZNF451, KIF1B, MAPK8IP3, DLX1, FBXL7, NAP1L3, PHLDB2, ADGRA1, MAP6D1, HAUS6, CCDC186, DNER, IL4R, FAM193B, VPS37B, NHS, IRAK1BP1, SLC9A4, ZIC5, INSC, SCN7A, UTY, PEPD, SPTY2D1, PCDHGA9, CAD, PARP8, GOLGA8B, MMADHC, CLEC5A, TUT1, RNPS1, FAM149A, GATA5, CLASRP, SMIM7, MAP4K1, NT5C1B, HLTF, SLC25A3, CCNJL, SERPINB4, TRIM24, MUC20, TTR, ENHO, SLC7A10, ARAP2, CHAF1A, SSH2, LSM14B, TLE1, ABCC8, XIRP1, MIA3, DMP1, DTNA, ZNF207, IL4I1, RNF126, SELENOO, MLLT6, TOB1, TGFBR3, ZNF527, CATSPERE, EGR1, ZNF180, ARHGAP44, CCDC141, SETD1A, NRG3, ADGRF5, REXO1, SLC1A5, SACK1D, MACROH2A2, MMP21, MED12, HIVEP2, SNX2, PCDHB2, TNNT1, COL27A1, NRF1, COL9A2, POM121, MCIDAS, COL4A3, SHROOM3, KIF13B, KLF16, MED13L, IFRD2, MICALL2, TUBGCP5, SPIDR, PITPNC1, COL3A1, HCLS1, EHBP1, ASXL3, POU2F1, POTEM, DBNDD2, TEX13A, POTEG, KBTBD6, TNRC6B, CD177, SHMT1, OXER1, HYCC1, RIMBP3C, SREBF2, PRDM2, HAL, TEKTIP1, NFATC4, MBTPS2, GJA3, PIK3R4, SPRED3, C5orf15, UBAC2, PDE12, CDHR1, PPP1R21, DYNC1LI1, C4orf51, NLN, COQ8B, TOX3, ZNF212, MEX3A, PPP2R5D, MATN3, LRRC74A, HES1, ADH6, KIAA1210, NFATC3, MAST3, KCNMA1, NYAP2, KMT2A, AGBL5, PCDHB4, CPLANE1, ENTR1, RPS6KA4, PNN, SIRT6, BAG3, NPFF, GPR179, WNK1, TCP11X1, PEX12, NXNL2, ARHGAP12, NFE2L1, USP31, WWC1, NUP153, KCNH3, SHKBP1, DUSP6, MPHOSPH9, MYOF, HOXA10, WDFY4, AMER1, SLC38A5, ULK1, ASAP2, COL4A5, TBX4, NBEA, TAAR2, MLH1, SERPINB2, FAM117A, HECTD4, SH3RF1, CBX2, HOXD13, ARHGEF11, LRRC37A, SPATA12, CIMAP1D, EIF3G, EEF1A2, PCSK1N, MAN2C1, SPATA31F1, HECTD1, ZDHHC5, FNIP2, KDM6A, SLC22A13, FAM3A, SHE, TM7SF3, SYTL5, FBXO4, SEZ6, ARID1A, UBTF, DOCK1, ZNF581, ZPR1, CSPP1, ZC3HC1, ITSN2, NEXMIF, KIAA0232, ZC3H11B, GLIS3, NUMA1, AKAP10, RTEL1, PRPF4, ZNF354A, ACTRT2, MAP1A, PACS1, OTUB1, RIMS2, ARAP3, NCAM1, PPIG, VSIR, MAP3K11, MATR3, HOXB2, TCF7, KCTD12, DUSP7, MGRN1, BAHCC1, CCNT2, SIPA1L1, COL21A1, RNF128, ZNF554, CEP20, BRD2, NKX6-1, C11orf87, MAP3K1, LRIG2, LMTK1, RAI1, FSD1, TBX18, PLEKHA2, JHY, MED13, RGL1, QRICH2, CACNB2, RNF10, THAP4, GRK5, SCRIB, TRAPPC12, INPPL1, FAM169A, ANK1, PER3, PTPN13, SNAPC4, CAMK2G, PCDH15, GATA6, NEUROG3, FBXO41, PRDM6, ADAM2, TRIP12, PIGQ, GSE1, NR3C2, BMP2, AOC3, POLR2F, FMN1, IL9R, ZMYND8, ZNF416, GAS2L1, JAZF1, PTCD1, OGFR, GPS1, ABL2, ZFHX4, TAB2, TRPM5, KCTD16, KBTBD7, TXNDC11, RANBP10, PLEKHG4B, TMPRSS7, PRKAB1, TNRC6C, CCDC185, KTN1, LURAP1L, SGSM2, ELP4, FUS, CHD3, ACIN1, RUNDC3B, MOGS, FOXC1, COQ5, CWC22, IVNS1ABP, UBAP2L, GTSE1, RXRA, TMEM201, GPATCH2, C1RL, PPP1R37, FANCB, RNF135, SLAIN2, ONECUT2, DAB2, PLCH2, SCN1A, CHIC1, GRIK2, TAGAP, ZNF541, BCORL1, HERC2, PLXNB1, NPAS1, MAGEE1, LRRC37A2, TBX5, SERPINA10, AAK1, SCX, GCLM, PCIF1, MON2, OR13F1, ZNF281, SRPRB, CENPM, C2CD4A, USP1, SNED1, FOSL2, SUN1, BICRAL, SZT2, IFT22, TRIM71, SLC5A11, EXPH5, KIDINS220, BEND4, NEUROG2, KMT2C, MTCL2, CYP2S1, PKHD1L1, ZNF865, ISG15, TBCB, CXXC4, PPIL6, PERM1, GAB4, KRT72, TWF1, WNK2, ATG5, PLPP6, CDKN2AIP, C15orf62, CHD9, BCL6B, MAP1B, XKR4, MYBPC2, RAB11FIP1, TICRR, MYO18B, WNT9A, IQSEC2, ERMP1, TP63, MUC5B, FRMPD4, CSRNP1, SYT8, NEK11, UBE4B, OR13J1, TEPSIN, SH2D1A, RAPGEF6, ZNF608, PRICKLE3, DNHD1, MSH5, NLE1, OTOP1, SIX3, TET1, ASCC1, DOCK4, SAMD11, KRT74, KRT76, MISP3, PHC3, LIMD1, SENP1, LRRC37A3, CHCT1, SSR2, ANKS3, RRM2B, SERTAD4, ITPKB, RCC1, NUFIP2, PGBD5, TMIE, MTMR14, FUT3, KANSL3, TNKS2, PCLO, TDRKH, MFSD12, PCARE, MGA, SVEP1, HDAC5, ZFYVE9, BCL2L10, AGA, LZTS2, ARHGAP45, DOCK8, ARHGAP11A, EN1, FDPS, BAP1, DLG5, PHF7, LRBA, PCNX1, RBMX2, SYN3, TOB2, RERE, PLEKHG1, ZBTB22, PGRMC2, RANBP9, MAGEC1, RHOBTB2, CARMIL3, UBE2E1, SAP130, C2CD3, PTPRS, TBX22, AGAP1, CHD6, MCF2L, SOX6, FOSB, GREB1, OR3A1, TAF6, KCTD8, NUTM2F, QRICH1, MYRF, ICE1, GORASP2, CLCN2, UTS2R, DUSP3, NFATC2, TMEM245, ANKRD11, BRPF3, PRRT4, HEXD, MARVELD2, LRP6, ITPRID2, PGR, TMEM132E, CAPN7, PDILT, RP1L1, TRIM42, ENG, RAB3GAP2, TNNI3K, IL12RB2, C19orf33, DPP9, P2RX6, RUSF1, FIGN, CSMD3, TSPOAP1, CEP350, KMT2D, KCNN2, SH2B3, ATAD2, ZNRF3, SPACA7, FRRS1L, OTX1, AGAP6, FPGS, POC5, TRIM6-TRIM34, CEP126, CAPRIN1, PLCB1, TNIK, MAP3K21, ARID3B, PCDHB9, LOC400499, TNRC18, SH3BP2, SNX30, COA8, GAREM2, WHAMM, CELF1, IL10RA, BORCS6, PRR30, MUC3A, ABHD12, ARMC5, STARD9, SPATA31G1, SLA, CIDEA, WDR36, POU4F2, SPDYA, BCLAF1, NCAN, ARHGEF19, MAZ, TRIM37, KIR2DL5B, RASSF10, POLQ, SBK3, NECAB1, PRMT9, NRG1, ZIC2, HERC1, RPUSD2, C1orf116, ATXN7L1, NIPAL4, ABCC6, TBC1D10B, CCDC120, MAP2K6, C11orf16, RAPGEF2, COMMD1, WNK4, BRD3, KIFBP, HMCN1, SYMPK, DOK7, CLMN, SLCO1C1, C2orf78, PCDHGC5, ZRANB2, NKTR, LRRC49, CNOT2, MSI2, KCNH2, RPRD2, TBC1D16, TMEM119, FBLN5, SP8, NEU1, TMEM209, MAP3K7, PRKAG3, ATP2A3, BRPF1, BTBD10, ATP5MF-PTCD1, COL20A1, TANC1, TNK1, BEST4, RGS7BP, SMTN, CD163, SGCZ, FOXL2NB, ARIH1, STON1-GTF2A1L, MON1A, CACNA1H, RBM11, BEND6, HSPB7, MRPL18, TRAK2, DNAAF5, FRMPD3, EMSY, RLIM, ZFHX2, PRPF40B, CLN6, SLC13A3, SEC24B, PKLR, RGL2, KANSL1, ZNF257, NR5A2, ZBED11, EPHB6, GORASP1, WWC3, CTTNBP2NL, MBD5, RTL9, PHLDB1, TTC14, THRA, RAP1GAP, ITPRIP, TUBGCP6, FOXD2, TMEM40, SOCS6, HIPK3, FHOD3, ZNF703, ZBED6, DCAF17, EPN2, CALN1, USP34, BAIAP3, TNKS, TRIOBP, SCAF1, GPR45, SCGB3A1, BMAL1, KIF7, USP19, PHLPP2, SORCS2, MNX1, DHX30, STARD8, MSH4, TLE3, ZNF653, FAT3, DLX2, SPN, CEBPB, ZGRF1, CACNA1A, OR3A3, ZNF583, AFF2, COL22A1, POU2F2, JCAD, ACE, BSN, USP24, CCDC57, SLC9A7, PARD6A, NEK10, PBX4, CRACDL, SYNRG, PRRX2, EARS2, SRRM2, SECISBP2L, MEGF8, TRPC1, ZNF469, POM121C, DACH1, PARP12, SGSH, MTCL1, MAGEB6B, RBBP8NL, OAS2, NKAPL, CCDC85A, CROCC2, AJAP1, MRGPRD, ATL2, C1orf56, IL16, CDH7, ZNF318, AGO2, PER1, INHBE, ANKRD6, CDSN, MAP2K3, STON1, GPBAR1, NLRP5, DYNLT2B, ZDHHC8, SH3PXD2A, CASZ1, MEIOSIN, NCOA6, AMPD2, PALLD, TRIM67, RIN1, PRAME, UBR4, ZNF324, RAP1GAP2, MAP3K9, KSR1, SOCS1, OSBP2, VIRMA, NAV3, NMB, EML3, DIP2A, DAZ2, BIN2, GGA1, AEBP2, HMX3, ZNF827, LCMT1, PKM, RANBP3, KANSL1L, MTMR2, ZFP64, METTL22, RBPJ, DUSP10, ZMYM3, SKOR1, ARL6IP4, SHANK1, RNF111, PRR13, CCDC39, TTC28, PPIH, STK11IP, ART5, AMMECR1, SRGAP3, ASXL2, SNX18, NRG4, ASH1L, CEP290, KSR2, ZFAND6, AGAP5, UBN1, MAP4, PAPOLA, HOMEZ, SALL2, BARD1, MXD4, ARHGEF17, LTF, DNAAF9, GLI1, PCDHGB4, ARHGAP23, APC, FRY, NACAD, BAZ2B, XAF1, NR4A1, E2F4, CTDP1, ATRN, PWWP2B, PPFIA2, EEF1A1, ATRIP, SH2D1B, IRS2, DDIT4, EBF4, PRKD2, NDC80, FOS, EPS8, ESF1, ZFYVE26, SGK2, ADSS1, LYST, XRCC5, GOLGA7B, FLG2, RTF1, UQCRC1, SPACA3, SLC41A2, SP4, TEX11, TNFAIP3, SDHAF2, MAP3K7CL, BCAR1, ATXN7, EPB41L4B, ZP1, MLLT10, TIPARP, ANKHD1, PBXIP1, CFAP97, CABP2, CNTN5, RAX, TLE4, SUPT7L, TBX3, TCEANC2, GYS1, CHD8, PPP6R2, CLMB, CKAP4, HOXA5, MUC21, LRIT3, CLIP1, FAM133A, PAPLN, FRG1, ZNF250, PLEKHB1, HOXB4, GEMIN6, ETFA, KLF17, SBF1, IRF9, KLF4, PSG2, KAT6A, FHL2, RPL3, OXR1, FSCN3, GIT2, SNRPF, JPH4, TACC3, FMR1, MAGEA10, SIMC1, NOLC1, HOXB8, C10orf105, TG, NHSL2, HDAC7, CRTC2, INPP5E, TAF2, AXL, BICRA, ELK4, MLXIPL, EPB41L2, OR4A5, RBM15B, DOP1A, KANK3, PPARGC1B, SRSF3, DMRTA2, ZNF609, GLI3, IGSF9, SPTBN1, SLC35H1, ANK2, MYD88, CABP1, SKOR2, AMIGO2, DSCAM, JCHAIN, SH2B2, RETREG2, CACNG8, BIRC6, HDAC4, EP400, DAZL, EIF3B, CLTA, HOXD4, ANKRD35, AASDH, SLC6A17, B4GALT2, GASK1B, ULK2, TNRC6A, IRS4, LMBR1L, PURG, CLASP2, SRRM1, DMRTC2, TMEM213, RPE65, RIMS1, ZSWIM6, PTPRZ1, ARL6IP5, GAS2, IGFL4, EVI5, SLC41A3, ZNF429, TEP1, ZNF236, CACNA1D, INTS12, BAD, BACH2, EDC4, NUAK1, BCL2L1, ATN1, IK, PROSER1, CNPPD1, FGF5, ZFP36L2, PKD1L2, MTMR1, PCDH7, CACNA1C, CFAP45, FANCD2, TET3, CLDN10, CUL4B, SPRY1, SERPINE2, ZNF470, WDR88, TBX20, MIER1, STK25, C8orf48, HPS4, GPR156, COBL, KRTAP4-16, CILK1, SHB, HRNR, DEDD2, DAZ4, SYN2, CNKSR1, TMC2, PGAP2, LAMA3, MCFD2, SENP3, AHDC1, PDZD7, GREB1L, MEX3B, NRG2, ZNF512, EPOR, FHDC1, ARHGAP39, MAST4, ABHD14A, CIC, FAM117B, GRWD1, JPH3, ALDH7A1, NKX3-2, SCAF11, CIROZ, CYBA, IL37, IL40, AVPR2, NAA15, VSIG2, NKX2-4, PHOSPHO1, PCNX3, YLPM1, NBEAL2, UBA3, RASL11B, STAG3, BHLHE22, SUSD3, MFN2, ABLIM2, ZYX, PDK1, VILL, PHRF1, SRPK3, BRAP, PAQR6, ZC3H18, KANK4, MAST1, TTC7B, COL4A1, KLHL1, MSTO1, MERTK, BCAS4, SOX4, FAM227B, PCDHGB5, FRYL, PLA2G6, NDRG2, CLEC16A, CAMSAP3, ZNF98, C9orf85, SLC4A3, ABI3, NRXN3, LRRC14, FBRS, KIAA1191, TOX2, DAZ3, KLF12, SLC25A23, YTHDC1, ARID4B, DLGAP4, ARHGAP6, MYL10, HCFC2, ZBTB4, MXRA5, PUM2, TENT4B, SUZ12, COPB1, CDH22, RICTOR, GARIN5B, PGS1, TACC2, POU6F2, HMOX2, VWA7, LRTOMT, CSRNP2, MAVS, FAM3D, ITSN1, FBN3, JKAMP, EIF2AK1, SYTL2, PRTG, VARS2, RPTOR, CIRSR, TNP2, ROBO3, ADCK1, MFRP, CRKL, FOXK1, SPINDOC, DOP1B, HMGXB3, NEBL, DMXL1, MYF6, PHF20L1, NEK4, TIAM2, NHLRC2, APC2, APBA1, ATE1, ZNF385C, ZNF48, PPRC1, ADGRG4, IFFO2, TTLL4, HSF4, LZTR1, NR1D1, STT3B, CELF6, SMIM10L1, TMEM200C, ANKRD17, SYDE1, ERF, NCOR1, RUNX1T1, DNAJC13, SLC24A1, SREBF1, ARHGEF5, FGD3, PCDHB8, STRN4, AGAP4, DISP2, ZCCHC14, TRO, ASXL1, ZEB1, TOGARAM1, ANKHD1-EIF4EBP3, SCARF2, SMG1, NUP58, ZBBX, IRS1, MED23, INTS11, MRTFA, DPY19L4, SP100, CPEB3, THRAP3, CEP295, PNRC1, IMPG2, SAFB2, PAK4, SLC5A5, SALL1, GPT2, NAA38, TDRD6, TRAF7, IRX5, FAM171A1, OTOG, FGD6, APBA3, LPP, TRAK1, CARD14, ING3, SPEN, PPEF2, ERMN, BOD1L1, FPGT-TNNI3K, SRCAP, PHLPP1, FAM133B, TCF20, LPA, NUTM2G, STAMBP, SEC14L1, RALGPS2, S1PR5, DIAPH2, MAPKBP1, UNC13C, STRC, FAM199X, ARHGAP10, MED1, NAV2, JMJD6, PKN1, MOCS1, KIAA1217, TAOK2, MSL3, CHFR, HDGFL2, PCDHAC1, PHF1, UBXN7, ADGRF3, MAST2, EXO1, ELF3, RASIP1, SNX11, SLCO6A1, LRRC8D, ZC3H3, GDF6, CYP2B6, MYO9A, OR3A2, RCC1L, ERN2, GLCCI1, FAM174B, SETD1B, CDC25B, IQSEC3, RUSC2, RPS6KA5, TIFA, NDFIP2, RPN1, CGNL1, KIAA1549, SKIDA1, FNDC1, DNAH2, CCDC116, APOL3, MUC4, CTRB1, ZNF211, OSBPL11, MEF2A, CCDC102A, ZSWIM8, SOX11, HSPA12B, SPHK2, PIAS2, PPP1R12C, ZFYVE28, HIRIP3, COP1, MACF1, KIR2DL5A, BRD4, SRRM5, PTPRM, PSD3, SYNE1, VPS35L, TEX44, BCL7B, PRG4, PSME3IP1, MAP4K4, UNKL, ZNF335, NFRKB, PCBP4, ZNF598, GBF1, JARID2, SLC12A3, NCKAP5, MUC17, FOXJ1, CHPT1, OBSCN, GAD1, HTT, ASPSCR1, SCGB1A1, SPTLC3, IFIT3, EXTL1, CEP192, LIMA1, GTF2F1, TCF7L2, ZNF28, DUSP15, CAMTA2, GTF3C2, TTI1

Column: 41598_2017_5960_MOESM5_ESM.xlsx-Supplementary_Table_5-Unnamed_316
Caption: (PKSP) search to identify novel putative substrates of these kinases. The resulting search produced 1234**5**  Supplementary Table 5
Genes (7): H3-4, H3-3B, H3C15, H3C1, H3-5, H3-7, H3-3A

Column: 41598_2017_5960_MOESM5_ESM.xlsx-Supplementary_Table_5-Unnamed_318
Caption: (PKSP) search to identify novel putative substrates of these kinases. The resulting search produced 1234**5**  Supplementary Table 5
Genes (8): H3-3B, H3C15, H3-3A, H3-5, H3-7, H3-4, RAD9A, H3C1

Column: 41598_2017_5960_MOESM5_ESM.xlsx-Supplementary_Table_5-Unnamed_321
Caption: (PKSP) search to identify novel putative substrates of these kinases. The resulting search produced 1234**5**  Supplementary Table 5
Genes (8): RBM12B, MSH5, SPEN, NTRK3, NTRK1, NTRK2, CACNA2D2, SLC26A6
